Paper: PMC9264946
Source: Rummagene, which extracts columns of genes from supplementary tables. Genes are given as human symbols even where the study used another organism, and not in the table's order.

Column: cancers-14-03195.nxml--Regulator
Caption: the participation of methyladenosine modification in the formation (oncogenesis) and metastatic progression of cancer (**Table 2**)  The emerging roles of methyladenosine modification in cancerMETTL3METTL4WTAPTRMT6/TRMT61ATRMT6/TRMT62AFTOALKBH5YTHDF1YTHDF2IGF2BP1METTL14AKJBH5YTHDC1YTHDF3
Genes (11): YTHDF1, WTAP, YTHDC1, YTHDF2, ALKBH5, METTL4, IGF2BP1, METTL14, FTO, YTHDF3, METTL3
